Paper: PMC7403211
Gene lists read by software from the paper's tables and supplementary files (Rummagene). Names were converted to human gene symbols, whatever the organism studied; row order is not kept.

Column: fcell-08-00658.nxml--Gene_Abbreviation
Caption: up- and down-regulated (as determined by Welch’s t-test; all p < 0.05) (Table 2). **Table 3**  Genes that were highly up- or down-regulated in KVECs compared to in NVECsNCMAPRYR2SERPINA3TTC39ALAMC2XISTFAM198AKCTD8LAMP3RPS4Y2DDX3YRPS4Y1KRT25TCHHKRT71RGS1KRT35HTR4FDCSP
Genes (18): DDX3Y, FDCSP, GASK1A, HTR4, KCTD8, KRT25, KRT35, KRT71, LAMC2, LAMP3, NCMAP, RGS1, RPS4Y1, RPS4Y2, RYR2, SERPINA3, TCHH, TTC39A
